Paper: PMC9043949
Gene lists read by software from the paper's tables and supplementary files (Rummagene). Names were converted to human gene symbols, whatever the organism studied; row order is not kept.

Column: DataSheet_1.xlsx-PredicineAtlas-PredicineATLAS_FUSION_genes_in_underline
Caption: USA. The library was hybridized using a large 600-gene PredicineATLAS cancer panel (please see **Appendix A**)  Click here for additional data file
Genes (47): CSF1R, CYP2D6, FANCA, CARD11, ARID5B, IGF1, MLH1, LIG4, FEN1, ZNRF3, SDHAF2, STAG2, ABL1, FZD1, PLEKHS1, XPC, TP53, PARP2, TERT, NKX2-1, BAP1, HLA-B, RPS6KA3, ERBB4, GSTP1, ALOX5, SOCS1, BLM, PPP2R2A, ETV1, IRF2, SHOC2, DNMT3A, RAD51B, RET, CD70, UBE2T, FH, ELOC, MAPK3, KDR, CDKN1B, MYB, PTCH1, GATA6, NT5C2, PIAS4

Column: DataSheet_1.xlsx-PredicineAtlas-Unnamed_1
Caption: USA. The library was hybridized using a large 600-gene PredicineATLAS cancer panel (please see **Appendix A**)  Click here for additional data file
Genes (47): CARM1, AMER1, CD74, PIK3C2B, SDHB, NTHL1, REV3L, CYP3A4, UGT1A1, ASXL1, H3-3A, BMPR1A, PARP3, MAPKAP1, DNMT3B, RAD51C, STAT3, MYC, SHQ1, ABL2, FZD10, RPTOR, SOCS3, IRF4, HNF1A, ZRSR2, IGF1R, PML, FLCN, ETV4, LMO1, MLH3, PTEN, TP53BP1, ERCC1, NKX3-1, TET1, CSF3R, GEN1, BARD1, KEAP1, PPP3CA, FGF10, CDKN2A, FANCB, EML4, XPO1

Column: DataSheet_1.xlsx-PredicineAtlas-Unnamed_2
Caption: USA. The library was hybridized using a large 600-gene PredicineATLAS cancer panel (please see **Appendix A**)  Click here for additional data file
Genes (46): CD79A, FZD2, ETV5, XRCC1, CYSLTR2, FLI1, FANCC, KIT, HOXB13, VEGFA, RAD51D, LYN, PMS1, TET2, PIK3C2G, NTRK1, MYCL, ABRAXAS1, BCL10, PAX5, CDKN2B, CASP8, FGF12, SLC34A2, DOT1L, IRS2, NOTCH1, MLST8, RRAGC, STAT4, EMSY, PPP4R2, ERCC2, IGF2, CTCF, ANKRD11, ASXL2, SOS1, RGS1, GID4, TP63, SDHC, MAX, PTPN11, H3-3B, BRAF

Column: DataSheet_1.xlsx-PredicineAtlas-Unnamed_3
Caption: USA. The library was hybridized using a large 600-gene PredicineATLAS cancer panel (please see **Appendix A**)  Click here for additional data file
Genes (46): SDHD, RAD52, FGF14, JAK1, FLT1, SLFN11, ATM, CDKN2C, KLF4, STIL, PPP6C, IGF2R, PBRM1, ACVR1, MCL1, CTLA4, ETV6, FZD3, XRCC2, PMS2, NOTCH2, MPL, MAD2L2, SOX10, RRAS, ERCC3, GLI1, HRAS, TGFBR1, APC, BCL2, TP73, EP300, PIK3C3, RHEB, H3-5, NTRK2, CD79B, VEGFB, BRCA1, MYCN, CBFB, PTPRD, DPYD, DAXX, FANCD2

Column: DataSheet_1.xlsx-PredicineAtlas-Unnamed_4
Caption: USA. The library was hybridized using a large 600-gene PredicineATLAS cancer panel (please see **Appendix A**)  Click here for additional data file
Genes (46): IKBKE, CTNNA1, EWSR1, APEX1, TRAF2, PIK3CA, KLHL6, VHL, HSD3B1, SOX17, FGF19, MYD88, BRCA2, PDCD1, NOTCH3, PTPRT, FZD4, RAD54L, MDC1, CDC42, PRDM1, FANCE, STK11, JAK2, FLT3, BCL2L1, TGFBR2, RRAS2, DDIT3, SLX4, MALT1, CEBPA, ACVR1B, DUSP4, POLD1, NTRK3, HDAC1, XRCC3, GNA11, ERCC4, MRAS, RHOA, CBL, SEM1, ATR, EPAS1

Column: DataSheet_1.xlsx-PredicineAtlas-Unnamed_5
Caption: USA. The library was hybridized using a large 600-gene PredicineATLAS cancer panel (please see **Appendix A**)  Click here for additional data file
Genes (46): FZD5, MAP2K1, CDC7, SMAD2, RAF1, RHOB, DYRK2, PIK3CB, MDM2, RSPO1, CTNNB1, ACVR2A, CCND1, EXO1, GNA13, TRAF3, CENPA, KMT2A, ATRX, NOTCH4, FGF23, HDAC2, SERPINB3, WHR1, POLE, XRCC4, PRDM14, DDR1, PDCD1LG2, EPCAM, MYOD1, TMEM127, FANCF, SOX2, AR, QKI, BCL2L11, NUMB, BRD2, JAK3, MRE11, HSP90AA1, IKZF1, FLT4, VTCN1, ERCC5

Column: DataSheet_1.xlsx-PredicineAtlas-Unnamed_6
Caption: USA. The library was hybridized using a large 600-gene PredicineATLAS cancer panel (please see **Appendix A**)  Click here for additional data file
Genes (46): RICTOR, CCND2, ADARB2, RARA, WEE1, NUP93, RSPO2, FANCG, MDM4, CDC73, TRAF7, IL10, HELQ, E2F3, JUN, SOX9, XRCC5, ID3, POLH, PREX2, FOXA1, SUFU, MAP2K2, CHEK1, ERCC6, AURKA, TMPRSS2, SMAD3, CUL3, SERPINB4, BCL2L2, FZD6, EPHA3, BRD3, NBN, MSH2, FGF3, GNAQ, PDGFRA, PIK3CD, NPM1, EZH1, ARAF, DDR2, KMT2C, RAB35

Column: DataSheet_1.xlsx-PredicineAtlas-Unnamed_7
Caption: USA. The library was hybridized using a large 600-gene PredicineATLAS cancer panel (please see **Appendix A**)  Click here for additional data file
Genes (46): FZD7, RSPO4, MED12, RASA1, MSH3, GNAS, BRD4, EPHA5, FGF4, EED, IL2RG, RAC1, RIT1, CHEK2, BCL6, AKT1, SPEN, NPRL2, CUL4A, POLQ, TSC1, SESN2, ERCC8, PDGFRB, FOXL2, NEGR1, CCND3, KMT2D, HES1, FANCI, AREG, PIK3CG, PRKACA, AURKB, IDH1, SUZ12, MAP2K4, XRCC6, DEPDC5, CDH1, TNFAIP3, SMAD4, CCN6, NUTM1, EZH2, KAT6A

Column: DataSheet_1.xlsx-PredicineAtlas-Unnamed_8
Caption: USA. The library was hybridized using a large 600-gene PredicineATLAS cancer panel (please see **Appendix A**)  Click here for additional data file
Genes (46): DEPTOR, ARFRP1, FANCL, BCOR, NPRL3, FGF6, CDK12, MAP3K1, PIK3R1, PDK1, PRKAR1A, TNFRSF14, RNF43, NF1, YAP1, RAC2, TSC2, P2RY8, EPHA7, SYK, GPS2, CUX1, HEY1, SETD2, CIC, KNSTRN, FOXO1, CCNE1, KCNJ5, MEF2B, EREG, EZR, POU2F2, IDH2, MSH6, EGFR, SMARCA2, AXIN1, FZD8, IL7R, WRN, BRIP1, RUNX1, AKT1S1, RB1, SPOP

Column: DataSheet_1.xlsx-PredicineAtlas-Unnamed_9
Caption: USA. The library was hybridized using a large 600-gene PredicineATLAS cancer panel (please see **Appendix A**)  Click here for additional data file
Genes (46): ERF, MAP3K13, CDK4, FOXP1, WT1, KDM1A, CXCR4, KRAS, ROBO1, GREM1, TNFRSF1A, DICER1, IDO1, PRKCI, AXIN2, HEYL, RAD18, BTG1, AKT2, EPHB1, FZD9, PDPK1, FGFR1, FANCM, BCORL1, NF2, SMARCA4, TSHR, CCNQ, CNOT3, SRC, EIF1AX, TBC1D7, MEN1, PIK3R2, RBM10, SF3B1, MST1R, NRAS, ARHGAP35, INHA, RXRA, PPARG, ZFHX3, FAAP100, PAK3

Column: DataSheet_1.xlsx-PredicineAtlas-Unnamed_10
Caption: USA. The library was hybridized using a large 600-gene PredicineATLAS cancer panel (please see **Appendix A**)  Click here for additional data file
Genes (46): INHBA, ROBO2, FRS2, SRSF2, KDM5A, MAP3K14, CREBBP, ARID1A, IFNG, TSHZ2, GATA1, PPM1D, CD22, AXL, CYLD, CDK6, RYBP, SMARCB1, TBX3, RAD21, PALB2, EIF4A2, ERG, DIS3, NSD1, EPHB4, AKT3, NFE2L2, TNK2, ZNF148, PIK3R3, HGF, MERTK, RECQL, BTG2, LATS1, FAS, PRKD1, BCR, SGK1, PGR, FAAP20, MTHFR, XBP1, GRIN2A, FGFR2

Column: DataSheet_1.xlsx-PredicineAtlas-Unnamed_11
Caption: USA. The library was hybridized using a large 600-gene PredicineATLAS cancer panel (please see **Appendix A**)  Click here for additional data file
Genes (46): DLL4, ERBB2, SRY, PRKDC, FUBP1, MAP4K3, FAT1, CDK8, EIF4E, B2M, INPP4B, CYP17A1, SMARCD1, H3-4, MET, FGFR3, SDC4, PARG, NSD2, IFNGR1, BTK, FAAP24, PHF6, RAD50, ALK, ROS1, GATA2, PIM1, ZNF217, SH2B3, NFKBIA, TEK, XIAP, KDM5C, PPP2CA, RECQL4, CD274, GRM3, LATS2, TOP1, ERRFI1, CRKL, TYRO3, BIRC3, MTOR, ARID1B

Column: DataSheet_1.xlsx-PredicineAtlas-Unnamed_12
Caption: USA. The library was hybridized using a large 600-gene PredicineATLAS cancer panel (please see **Appendix A**)  Click here for additional data file
Genes (45): ARID2, PIN1, ALOX12B, NSD3, SDHA, ERBB3, RAD51, CRLF2, FUS, FBXW7, TENT5C, SH2D1A, MUTYH, DNAJB1, SS18, CDKN1A, ESR1, MAPK1, MITF, PARP1, CYP2C19, FGFR4, TOP2A, PPP2R1A, U2AF1, KDM6A, CD276, BABAM1, XPA, IFNGR2, BIRC5, ZNF703, GATA3, IRF1, SMO, RPA1, PRKN, REL, PHOX2B, ELF3, NHEJ1, LIG1, HLA-A, GSK3B, CALR

Column: Table_1.docx-0-Supplementary_table_64_DDR_gene_mutations_detected_in_57_patients
Caption: Click here for additional data file
Genes (24): XRCC1, FANCM, ATM, RAD50, ERCC2, RAD51C, BRIP1, MRE11, ABRAXAS1, FANCL, BRCA2, CHEK2, RAD51D, TP53, FANCG, BARD1, FANCC, FANCD2, STK11, NBN, BRCA1, ATR, PMS2, FANCE
